Gene lists read by software from the paper's tables and supplementary files (Rummagene). Names were converted to human gene symbols, whatever the organism studied; row order is not kept.

Genes (7): PTPRN2, RNF4, LRRIQ3, CACNG5, POMGNT2, PHF8, ERC2
Column: v1.xml-Table_1-Nearestgene

Paper: PMC3024533
